Paper: PMC7116963
Gene lists read by software from the paper's tables and supplementary files (Rummagene). Names were converted to human gene symbols, whatever the organism studied; row order is not kept.

Column: main.nxml--Gene_name
Caption: three differential BDV proteins of the originally four BDV protein spots were successfully identified (**Table 1**)  Differential proteins identified by MALDI-TOF/TOF MSRMDN1MRPS22C22orf28ABHD14BCTPS199.807ACTB100NPLOC4NSFDNAJC7ANXA2KRT1SOD2ACO2FUBP1PGM2NLE1EEF1GTOMM22SEC13ACO1EEF1DRDXC12orf10PRDX3MCM7BLVRAPPP1CCWDR4MATR3MLECANXA1CLNS1AFKBP4PEBP-1TKTHNRNPKNDUFA10HNRNPH1VDAC2CRKLSAE1TWF1G3BP1LMNAPPP1CBAPEHHNRNPABRUVBL2VCPHSPA4CCT6ATRAP1ENO1SNRPA1TARDBPGDAIMPDH2NSUN2DUTMRI1PRPS1L1PPIEALBp24575LX
Genes (63): HNRNPK ENO1 PRPS1L1 FUBP1 EEF1D LMNA ANXA1 CLNS1A MRI1 TWF1 EEF1G KRT1 G3BP1 HSPA4 RMDN1 ANXA2 SNRPA1 DUT APEH RUVBL2 PRDX3 VCP IMPDH2 TKT SAE1 PEBP1 MRPS22 FKBP4 SOD2 RTCB TRAP1 ACO1 PPP1CC DNAJC7 PGM2 HNRNPAB NPLOC4 MLEC NSUN2 HNRNPH1 TARDBP ABHD14B MATR3 TOMM22 CRKL MYG1 WDR4 PPP1CB NDUFA10 CCT6A RDX ACO2 GDA VDAC2 CTPS1 ACTB MCM7 PPIE BLVRA NLE1 SEC13 ALB NSF
